Paper: PMC4020013
Source: Rummagene, which extracts columns of genes from supplementary tables. Genes are given as human symbols even where the study used another organism, and not in the table's order.

Column: v1.xml-Table_1-Inhibitory_Receptors
Genes (6): KIR2DL1, KIR2DL4, KIR3DL1, KIR3DL2, KLRB1, KLRG1
